Paper: PMC11452211 (part 5 of 9)
Source: Rummagene, which extracts columns of genes from supplementary tables. Genes are given as human symbols even where the study used another organism, and not in the table's order.

Column: 41467_2024_52826_MOESM4_ESM.xlsx-S3-Unnamed_77
Genes (1165): HOXD8 NPL CCR7 FUCA1 COL12A1 LRRC25 SELP ZBTB16 ITGA1 RASD1 MGP TM4SF1 LTBP1 COL27A1 P2RY10 APLNR SOX7 PLEKHG3 AIM2 PCDH17 COL1A2 H2BC9 IGFBP2 SLAMF6 PPFIBP1 TNFRSF18 CYFIP1 CDH13 CRIM1 S1PR1 TFPI CPVL EAF2 DNASE1L3 CADM1 MAP4K4 CCND1 RGCC LILRB5 ANXA1 ENC1 MYL9 TNS1 RALGPS2 DDX21 CD84 SYNGR2 NDC80 GPR183 ARHGAP18 TYROBP GNS COCH CTSW PTPRB POU2AF1 DDAH1 CDK1 ADGRF5 SLC31A2 LHX6 NFKBID NCF4 COL16A1 CIITA CD7 CSF1R IFI44L PMEPA1 LIFR THBD RBPMS SNED1 TMEM74B APCDD1 MAP1LC3A CLIC4 COL1A1 ACKR1 QKI FAM43A ZBTB46 SLCO2A1 PTGIR POU2AF3 CD14 ERRFI1 SVIL RAPGEF5 APOBR RGS1 LRRC32 COL5A1 CTSB GRN PDGFRA ACP5 RNASE1 ADAMTS5 SLC15A2 SLCO2B1 KIF11 DST CCL14 SEPTIN4 RBP5 ACHE MMP14 TNFAIP2 ACTN1 ID2 COL8A1 SCPEP1 BIRC3 ID3 PDPN SH3TC1 MMP2 CENPF TNFRSF6B HECW2 SLA2 CYBA ITM2C LIMA1 GPR171 AGAP1 CRTAM HSP90AA1 NELL2 CTSC WARS1 VWF NKD2 PRF1 CD3E TUSC3 CCNB2 CHI3L1 LIPG SHCBP1 MET SVEP1 HYAL2 LYVE1 TNS2 TNFRSF13C CNOT12 H1-2 LAP3 COL15A1 CCL5 WHRN KIT MMP17 MFSD1 PRXL2A TMEM63C ADAMTS13 TFEC ATP6V1B2 DYSF NT5E IFI30 S100A10 NOS3 FZD4 EFNA1 TRPM4 SHC1 ID1 VEGFA PHLDB2 MGAT1 TSHZ2 ACSL1 PCOLCE HSPH1 DAB2 FARP1 PLEKHG1 CRIP1 ELN RGS16 CCR1 UHRF1 VASH1 GPRC5B FAP HSPA1A DENND2B FPR1 A4GALT HSPG2 MAP1B DCHS1 HERPUD1 EPB41L4A CLEC1A CD163 LAG3 FMN1 SEMA6B ABI3BP CLIC5 CD109 TNFSF14 MFAP4 GSTP1 NHERF2 FTL NRCAM NUAK1 TPX2 CST3 C1orf21 HOXB8 CKAP4 GNAQ TANC1 DPYSL3 NNMT ADAP2 ANXA2 PARVG CLEC10A CXCL13 DRAM1 ITGA9 PTPRS IL4I1 TYMP ROBO4 SNX10 FCN3 TNFRSF25 PLA2G7 GBP1 MARCKSL1 ENPP2 ITGB3 NFIB SPRY1 COL6A3 NABP1 CERCAM LAMC1 INHBB CHST15 NUPR1 NUF2 MYL6B ADGRL2 CHI3L2 FADS2 IL1R2 H4C11 IDH1 TM4SF18 LILRB2 TC2N MEGF6 RASSF4 PALM2AKAP2 MAST4 TUBA1B ENTPD1 AIF1L MALL GJA5 BGN CD96 GATA6 DAPP1 SIT1 C2 PLEK MID2 PSTPIP2 SCIMP C3 TPM1 KIF14 CCND2 STOM IL1RN NFAM1 DACH1 NRN1 NEK2 OBSCN FOSL2 EXOC3L2 CTLA4 ECSCR HSPA1B CDC42EP2 PRCP NPC2 UBD CFH KLRK1 SPARC SECTM1 TSPAN3 XBP1 FGF2 SLC12A7 NIBAN2 CIMAP1B LTA4H IGSF6 WDFY4 ANGPTL2 CD4 CAVIN3 GIMAP6 SERPINB6 BLK PODXL EGLN3 LPCAT2 CLNK OASL CCN1 ACVRL1 DMXL2 CD300A CTSD ABCG1 S1PR3 JAM2 TMTC1 HES4 ACKR3 HBEGF PIK3R3 SCARB1 ZNF521 GATA2 IL7R GIMAP5 EDN1 EBF1 RAPGEF4 PLAU ITGA6 MT2A STC1 BCL2A1 EMILIN2 PIK3C2B EHD2 FBN1 S100A4 IER5L EHD4 FGL2 STC2 GBP5 ALPK3 SRPX HEG1 TLR10 CAPG HPSE CAVIN1 PLPP3 NFKBIZ LITAF MPEG1 EGR1 APP NME1 SERPINB9 TGM2 PLEKHG5 IGFBP5 NR2F2 C7 FAM107B CCR6 PRND NINJ1 PLTP ANPEP JUN TCF7 LGMN PLXNB2 CD300LF MAFB LILRB1 WWTR1 HJURP DOCK9 CR1 APOL1 CCR5 KDR GPR132 SH3BGRL2 TPM2 RIPOR3 GBP4 CDC42EP1 PIM2 UNC93B1 PDLIM1 MAF CCDC3 KPNA2 FAT1 NCKAP1L GNA14 RBM47 CCNA2 TNFSF13 DLGAP5 LXN HSPA6 SLC22A3 AKT1S1 KIF23 PTGDS KBTBD11 CFD PRSS23 COL6A1 PKIG SGPP2 IL10 MYO1G CCL4 FAT4 CDC20 COL11A1 CCR2 OAF CXCL10 SOD3 TIE1 DKK2 CTHRC1 LHX2 GIMAP1 TRPM2 CH25H MCTP1 COL4A1 MS4A7 MCOLN2 MRC1 CADPS2 RASIP1 IGFBP4 LRRK2 RHOB MYO1B ABCA1 MATK SNCA ARAP3 TSPAN15 LAMA5 ITM2B SNCG ENG CCNB1 PLAC8 SIGLEC14 CCL21 TEK GNLY RXRA WNT10A KLF2 FILIP1 EGR3 RNF130 FXYD2 PLK2 SMAD6 TIMP1 CD79A ALOX5 ERC2 PDGFA LMNA BEX3 GBP2 NEURL1B CCN2 PSAP SELPLG VEGFC FOSB PDE3B LYZ CD22 BCAM KMO TROAP GAS6 RAPGEF3 TCN2 CDH23 CPM LDB2 FAM20C PLXDC1 ROBO1 ADAMTSL2 MXD3 EPB41L2 PAX5 OSMR PCDH1 SPI1 ANKRD18A TAGAP PDK4 SLC17A9 SLC39A8 PLOD2 LIPA HSPA12B MFAP2 ICOS MS4A1 OLFM1 FBLIM1 EPAS1 EMP1 VAMP5 DOCK4 SMAD3 RBMS3 CYBB HVCN1 SLC43A2 UCP2 HMCN1 TIMD4 STS SOX17 SHANK3 GRB10 SRC GNG11 FTH1 HAS2 EGR2 IL18 RAMP2 MYLK TK1 HHEX LRP1 IL1R1 CNN3 AFDN FCMR IL3RA MYBL2 FAM237B COL5A2 GPX3 EMCN LAT2 LRRC10B TCF4 MGLL LGALS1 ARHGEF15 P2RX7 CPNE5 ADGRB1 NFATC1 ADIRF SPARCL1 RNASE6 UBE2C GJA1 LAMB2 SORBS3 EFNB2 HSPB8 CEBPB P2RY13 ITGB2 EPHB4 NDRG4 ZNF366 CCL3 IL17REL MCAM BMP1 RIPOR1 RNF144A GIMAP7 FPR2 ARHGAP23 VCAM1 IL23A BASP1 TNFSF9 FBLN5 PEAR1 PREX2 PXDN PLXNC1 H1-3 TNXB ASPH TCL1A BMP4 CYBRD1 NAV1 SYK DHH IL18BP ADGRA2 BMPR2 GPAT3 HBB GZMH SELENOP CDKN2C SPON2 THSD7A CD19 FASN PDGFB LST1 NDRG1 ASF1B ALOX5AP ARHGAP9 SNAI2 IL33 S100A6 FCRL5 POSTN BATF2 FAM110D OLFML2A NPR1 F2RL3 VCL NLGN2 ADAM33 TCIRG1 SPAG5 PGM2L1 GSN RRM2 TCIM C1orf115 CD38 COL6A2 CFI METRNL MS4A6A PLA2G2D FMNL2 VWA1 S100A16 SQSTM1 C1QC IQGAP2 SIGLEC1 SAMD3 GOLM1 HTRA4 AOAH C1orf54 RHOJ RAC3 SOX18 GM2A CEP55 CD93 NCOA7 GSAP CD276 PLA2G4C AIF1 SELENOM ATP6V1C2 THEMIS2 EPHX1 RELL1 RSPO3 HCLS1 FSCN1 PIM1 SIRPA RRBP1 PMP22 SFRP4 FN1 NPM3 ISG15 HCK IGFBP7 MYCT1 GLUL SLAMF8 OIT3 MEOX2 MARCO CYTIP SPRY4 MARCHF1 TNFSF10 FAAH2 FCER1G IL13RA1 APOL3 AFAP1L1 KCNT2 SLC7A5 SLC7A11 SHTN1 LTB BANK1 ASAH1 TNS3 H4C3 CD68 PRC1 MEOX1 SELE BLNK GAS1 MX1 BARX1 ADAMTS4 ST8SIA1 SCARF1 PDLIM7 NRARP PIK3AP1 FGD2 JCHAIN APOE SAMSN1 ZBTB32 DUSP6 C3AR1 AURKB ADGRL4 S100A9 AHR LAIR1 SLC7A7 SCO2 IRF4 FOLR2 VAMP8 UPP1 TACR1 VAT1 FZD1 CCL4L2 MECOM CAVIN2 KALRN NID1 GASK1B LOXL2 ADA2 SPHK1 SULF1 FAM107A VIM CD44 SH3PXD2A FERMT2 TIMP2 DIPK2B BMP6 KIF2C CX3CL1 A2M MMRN1 ALPL C1QA UNC5B SNTB1 BACE2 H1-4 ITGAV KCNJ10 RILPL2 DHCR24 CYYR1 KLF6 RCAN1 JAG2 CTSZ ADAMTS2 LAMB1 RASGRP2 GNG12 TSC22D3 CALHM6 KCNMA1 LILRB4 CSF2RA ATAD3C MICALL2 SYNPO NOTCH3 SEMA3F DOCK6 IRF8 AQP1 GSDMC NOSTRIN PGM5 PDE2A MX2 C2CD4B PTPN12 LOXL1 FNDC3B EBF3 ART4 BCL6 ATP6AP1 NIBAN3 BUB1 SELL SMARCD3 ADAM15 LCN10 H1-5 ADAMDEC1 DUSP5 COL13A1 CXCL2 DLC1 CENPE SPNS2 TXNIP PEG10 LMO2 HOXD4 CLEC7A KANK3 FLT1 APLN TGFB1I1 PECAM1 ANKRD22 PELO NUSAP1 SLAMF7 PTPRG SERPINH1 FCGR3A IFIT3 HK3 ZC3H12D F3 S100A13 DHRS3 IGFBP3 ATP2A3 PLAAT4 TMEM140 PGAM1 TGFBI TBX1 H2AC8 ITGAX HSP90AB1 FSTL1 DLL1 CRIP2 DLL4 KIAA1217 FCRL1 RUNX2 MKI67 TLR2 PTP4A3 GZMK ARHGAP29 PGF PLXND1 EBI3 MATN2 RAB13 ADGRG1 SLC5A4 IL32 APOLD1 AMOTL2 TOP2A CXCR6 TUBB RIN2 CTNND1 BMP2K SCD TCEAL9 IL2RB HS3ST3B1 SULF2 PLXDC2 IFI44 CLDN5 FLRT2 PFKFB3 FGD5 PARVA MYC PPT1 CXCL12 PLVAP BCAR1 NOP16 LAMA4 CDCA3 COL4A2 TAGLN LHFPL6 TDRP IFNG CST7 TIMP3 TMEM176B MID1 SDC3 NAGK EMP3 FCGR2A CD34 SEC31B E2F1 C1QB MAL FRMD4A FCER2 VSIG4 PDZD2 CD8A HIVEP3 HAPLN3 SAMHD1 HRH2 HMGB2 CDH5 CALCRL AGRN LPAR1 SGK1 PLAT NMUR1 SAT1 TUBA4A NECTIN2 GTSE1 ARHGDIB NDFIP2 CDH1 HTRA1 KLF4 LOX CCL19 NID2 THBS1 COL18A1 ADAMTS1 RAB20 CD5 CD24 APOD IKZF3 C1S MZB1 NCF2 PLK1 JCAD FAM20A TMEM176A TSPAN7 GEM ADCY4 RAI14 INSR SOX4 DEPP1 SSR4 ADAMTS9 KYNU CAV2 CD9 TINAGL1 PCDH12 BLVRB NPDC1 CDCA8 PLXNA2 FKBP10 LTBR IFITM3 PHLDB1 FCRL2 EGFL7 MMP9 NES MMP19 TGFBR2 GZMA ADAMTSL1 PLA1A ZEB2 TUBB6 RAMP3 PLCB4 SDC4 CPXM2 MLPH MMRN2 CD83 SEMA3G CALD1 NRP2 IFI27 MAPK11 SPOCK2 CRTAC1 SEMA7A EPHA2 PLSCR4 JUP DNM1 MPZL2 IGFL2 DUSP2 FCGRT ABCA6 PLCB2 BOK H2BC3 MS4A4A NOVA2 ISLR UGCG CYGB CD80 LPAR6 S100A8 ENO1 GIMAP8 BRI3 ST3GAL5 SERPINF1 PCSK6 FXYD6 FOS PLPP1 DOCK5 GPER1 SIGLEC10 FGR EOMES LGALS3BP ABCC3 CD72 DHCR7 FBLN2 SERPINA1 DUSP1 TUBA1C VCAN SOCS3 FLT4 CLMP NR1H3 THY1 DSE MTSS1 IL10RA CCDC50 IDO1 GJA4 MNDA GZMB IFIH1 LAPTM5 ERG SLC1A3 ENAH MCF2L JAG1 CREG1 TMEM204 HSPD1 BCL11A UACA STRIP2 GGT5 CSF3R TAMALIN CXCL11 GJC1 CDT1 CYP26A1 HMMR GIMAP4 PHLDA1 CD79B LSP1 HOXA5 PDLIM3 HES1 PMAIP1 LIMS2 EXOC3L1 ITGA5 JAML ICAM2 KCTD12 SHE ARRB1 DOCK1 EXT1 AFAP1L2 ALS2CL TSPAN13 FILIP1L CLEC14A CCNF CHN1 ARHGEF17 CAV1 TMEM255B AEBP1 TJP1 INCENP CMKLR1 ATF3 ITGAM GNG4 HAVCR2 TNFRSF9 C12orf75 ADAM8 CEMIP2 SERPINE1 RHOF IER3 FLNB HSPE1 DOK2 IL2RA ESAM TMEM100 TTYH3 STAB1

Column: 41467_2024_52826_MOESM4_ESM.xlsx-S3-Unnamed_84
Genes (1094): XBP1 ITGB2 AIM2 TNFRSF18 ITGA7 PGAM1 MYADM IL33 MYH11 HIC1 TNC ELN RBPMS NRXN2 CCL18 LGALS2 ARHGEF17 H1-4 PALLD AIF1 VASH1 CHRDL1 FILIP1L MEOX1 MUC3A NIBAN1 NR2F1 PGF CCR5 SERPING1 P2RY10 GNG12 CD4 TLR4 ACKR1 SLN HERPUD1 MRGPRF PLEKHG3 LILRB4 FOS BMP1 CYBRD1 OSR2 THEMIS2 LTBR EGR3 BARX1 CDC42EP1 PLD3 EPHX1 CXCL11 KCNK17 S100A13 FLNB SLC15A2 KIRREL1 CENPE KLF2 MYO1B IRAG1 LAP3 EBF1 IGFBP2 CFB LPAR6 COL15A1 ITGAM CDH1 CIITA COL1A1 HSPD1 ALOX5AP RENBP PDLIM7 DRAM1 PHGDH LZTS1 BMPR2 IL13RA1 MAST4 TNFRSF12A CTSW TIMD4 SNX22 CXCL12 IFI30 CYBB MX1 NCEH1 CCN4 EFNA1 SECTM1 TPPP3 SMOC2 FHL2 COL13A1 GPR68 DST TMEM176A COL27A1 PKIG FCGR2A RELL1 SVEP1 CDCA3 NPTX2 PXDN CCDC50 SHC1 ZNF703 NID2 ANXA1 RXRA SLC7A7 BCL11A ADAM12 RNASE1 RASD1 TSPAN15 HAVCR2 COL4A2 IKZF3 CDC20 IFITM3 DUSP1 ACHE HEYL ICAM2 MS4A1 PKDCC NBL1 MOCS1 ID3 NFKBID ARHGAP9 OCA2 ST3GAL5 PIM2 JCHAIN HSPE1 DAPP1 FGD5 IL32 POU2AF1 KLHL6 HOXD4 LGALS1 ENPP2 TGFB1I1 CTSB NR4A1 PLA1A FBLN1 LOXL2 IL3RA GNG4 TWIST1 SEMA5A COX4I2 ICAM1 PARM1 SPRY4 ADAMTS2 PODXL FERMT2 FTL SULF1 LRRK2 ECM2 LY75 SCIMP CST3 PAPPA SLC39A8 ENAH PTPN12 NINL PARVA SCARB1 REM1 FRMD4A FPR2 MAP1B TIMP2 FAM107B ADGRF5 CSF1 LOXL1 LRRC10B FAM237B CLEC7A PEAR1 VCAN KIAA1755 SHTN1 MMP2 CDH11 ITGA5 KCNMA1 NRP1 SLC31A2 TMEM63C GLT8D2 PRC1 ITIH5 STEAP4 BGN NES CCL2 DEPP1 PTGER3 FNDC3B IFI27 SPARC MALL NFIB C3 RND3 AMOTL2 AGRN PCDH7 IL10RA EEF1A2 CD8A PIK3C2B DDX21 TIMP1 LTB CCR2 CDK18 TUBA1B CLNK ECM1 GPAT3 TNFSF14 SELENOM RGS1 FCGR3A RBM47 HSP90AA1 ENC1 MZB1 LAMB3 CXCR6 ARHGAP23 ADAM28 TMEM100 CD72 DUSP6 RAB13 CDC42EP2 ACP5 CCDC102B ZBTB46 MKI67 RAPGEF5 TGFBI NR5A2 LAMB2 LINGO1 SERPINH1 EOMES C1QTNF1 APCDD1 COL16A1 VIM THBS2 MMRN1 GPR171 GPR183 KCNJ10 SLC43A2 OLFML2A MMRN2 COL5A1 MICALL2 ITGAX IGFBP7 NNMT CYTIP GBP5 APOLD1 CD96 AHR SFRP4 CRIP1 POU2AF3 MXRA8 PCDH18 PLA2G7 LITAF SAMD3 S100A16 IFIH1 CSF1R ERC2 MCOLN2 DLGAP5 HCLS1 LGALS9 CXCL13 ADGRL2 BEX3 PLAC8 PDE3A SNAI2 APOL1 JAG1 ADRA2A PLPP1 LOX KLHDC8B IRF4 H2AC8 PDK4 ADAMTS1 RCN3 TRPC6 MAMDC2 G0S2 ANKRD22 MXRA5 SERPINA1 EPB41L3 GEM ATP2A3 TUBA4A LAMC1 SERPINE1 HMCN2 GIMAP5 LIMA1 BATF2 SERPINB6 COL14A1 NCKAP1L ACSL1 CYP26A1 TNFRSF21 TFPI MXD3 ANO9 NRP2 PRXL2A CDK1 ZNF503 AFAP1L2 PARVG SEPTIN4 ADAMTS14 GZMK LILRB2 AKAP12 TRPM4 CDH13 SPOCK2 ARHGAP29 JCAD GPR132 LGALS3 FZD1 CHI3L2 NCF4 COL6A2 AOAH COL5A2 P2RY13 RASSF2 COL24A1 RALGPS2 OLFML2B CTNNA3 FAM107A ATF3 H1-3 SPEG SLC38A6 DYSF HS3ST3B1 KPNA2 MAL FLT4 ADGRG1 TGFB3 RNF144B PDLIM1 CD22 OAF SMARCD3 TSPAN11 EBF2 RASD2 CFD GIMAP7 SLAMF8 FAP GSTP1 PLXNA1 GNLY RILPL2 F13A1 IL1R2 ZBTB16 ITGA1 ITGB3 KLRD1 PDGFRA LUM MMP19 ADCY4 FGL2 LYN CCNB1 LILRB1 PILRA HSPA1B ABCG1 A2M GHR SYNGR2 SEMA3F FN1 GPNMB ERRFI1 CTSS ZEB2 SOCS3 CDKN2C CSF2RB CRLF1 FGF2 FSTL1 SLC38A11 SPAG5 SLC26A11 IBSP SEMA3A GRIP2 GTSE1 PRKG1 FZD4 DOK2 EDNRA TBX15 MYL9 CCL4 C1orf162 COL7A1 RNF19B GALNT16 PTH1R TDO2 FBLN2 FBLIM1 EDIL3 EPB41L2 VGLL3 FMO3 FBXO32 ACVRL1 EHD3 DHRS3 SPNS2 VEGFA CAPG TCIM NIBAN2 FCRL5 HJURP ANPEP BACE2 GZMH LAMA5 COL5A3 CD274 BCAM GIMAP8 IL18 IL4I1 GJC1 CALHM6 ASPN MATK UNC93B1 BLK NUF2 HSPG2 PLXNB2 FCER1G TANC1 SPRY1 IL2RB RNASE6 PLPP3 TCL1A CYP7B1 AQP1 KALRN NTRK3 SEL1L3 PLSCR4 LRRC32 SIGLEC1 CRIP2 LTA4H IL2RA ANXA6 GLIS3 TGFBR2 GIMAP6 RASL12 PMP22 COXFA4L2 MMP11 ACE INSIG1 SAMSN1 TAGLN CCDC3 CPXM1 CCL19 GIMAP4 MAP4K4 RRAD DOCK6 EGFL6 COL4A1 RRBP1 CTNND1 LPL PTPRG CACNA1H GP1BB MAFB VCL CD36 GPC1 UGCG CD3E SELENOP HMGB2 SEMA7A NPDC1 CD248 CYBA FPR1 RBMS3 EHD2 TENT5C TNFRSF13C PPP1R14A CTSC CCR7 FAM78B ENTPD3 CFP FMO2 PRUNE2 TBX2 NR1H3 WHRN EGFR MMP14 ISLR AVPR1A CCL21 CIMAP1B NCF2 NPM3 SELPLG IFIT3 STS ITGA11 CCSER1 TMEM74B DUSP2 COL1A2 C3AR1 FRZB CCN1 EXT1 H1-5 ANGPTL4 ADIRF RCAN1 PLXDC1 NID1 TNS1 EBI3 PTPRS IGFBP5 FAM20A ARHGAP18 ODC1 MARCKS FILIP1 FRMD6 TUBB4B TPX2 TAGAP S1PR1 ITGA8 UHRF1 KCNT2 CHI3L1 ADAMTS9 EPB41L4A CHN1 FXYD6 NPNT KLF6 SNX10 DENND2B HES1 NFATC1 COCH MARCHF1 CD19 CTLA4 IL36R H1-2 FOLR2 KCNE4 C2 CAV1 PTGDS CD79A FGD2 SEPTIN5 CALD1 FGF7 TPM2 ATP6V1C2 THY1 ANGPTL2 PTGIR CD5 ABCC9 SEC31B FMOD CYP1B1 ASPH HSPB8 TSPAN3 CCN2 HTRA1 NTRK2 SHOX2 BMP2 DKK3 PGM5 KIF11 LAMB1 C12orf75 PI15 APOE TJP1 LAT2 ABCA6 FAM162B GSAP PEG10 IFI44L DHCR24 GNAQ C1S ISG15 LAPTM5 CORO1C EGFLAM TMEM158 NINJ1 PLA2G4C HK3 TIMP3 TM4SF1 SELL ID4 ID2 TMEM140 LHFPL6 FOSB DENND2A HVCN1 NECTIN2 EFHD1 FARP1 HES4 CXCL9 FOSL2 INHBA ITGB5 EPAS1 CRTAC1 MYBL2 DNASE1L3 CR1 SRC GPC3 CKB BLNK ST6GAL1 NIBAN3 MYO1G CENPF RUNX2 CD68 GUCY1B1 DAAM2 CHRD HEG1 FBLN5 TNFSF13 CTSK TGM2 WARS1 TUBB6 EMILIN1 DLC1 HSPA2 KCNJ8 EMP1 COL6A3 ZFP36 PMEPA1 RHOJ KIT KIF23 COL12A1 ACTG2 SORBS3 CFI RHOF VAMP8 NEURL2 AXL DNM1 TRPM2 COLEC11 GZMA CRTAM DES E2F1 BCAR1 A4GALT C1QA ADGRA2 TAMALIN CFH BCL6 UACA SPRED1 THBS1 CD276 HSP90AB1 APOL3 COL11A1 FKBP10 RASSF4 PLPPR4 GGT5 FDCSP GPX3 ADAM33 AKAP6 SLAMF6 SLCO2B1 NRCAM SAMD4A NFIX BANK1 PTPRD NOP16 SRPX2 S100A4 LMNA INMT TFEC WWTR1 GLI3 NRARP BTG2 PRRX1 INCENP PLA2G2D NFATC4 FAAH2 SDC3 SCD WNT10A IFNG TOP2A DDIT4 LILRB5 TDRP GJA4 PELO DUSP4 HSPA1A SIGLEC10 ACTA2 ROBO1 CITED2 FAM20C C1orf115 SRPX MFGE8 FHL5 SYNPO PCOLCE PALM2AKAP2 NEURL1B C7 DCBLD2 CPE CD7 FCRL1 ADAMTS12 TCF7 RASL11A DOK3 RIN2 C1QB FRMD3 CHST15 LURAP1L TC2N SPI1 CTSZ AURKB RNF152 CCNA2 RGL1 RGS5 LAIR1 CXCR5 P2RX7 FBN1 CD38 C1R SIRPA TPM1 FCRL2 ITGAV BMP4 LRP1 COLEC12 TNS3 AFDN TNFAIP2 TNFRSF4 GIMAP1 ZC3H12D FGFR1 GZMB IFI44 MSC PLOD2 TMTC1 CCNF HIGD1B ENG CCL4L2 DDAH1 PCDH1 GBP1 GSN CMKLR1 TCIRG1 PTAFR LAG3 TNF SNCG MRC1 ESAM TLR2 H4C11 IL10 CNOT12 SPARCL1 H4C3 CCL8 CST7 HIVEP3 ACTN1 SLCO2A1 SLC40A1 SYNPO2 NLGN2 JUN APP ALOX5 TMEM204 LBH WDFY4 CEACAM1 FABP4 GCA CCL5 BRI3 SVIL CSRP1 CAV2 CSPG4 LST1 PHLDB2 CNN3 FUCA1 H2BC9 S100A8 CCR1 C11orf96 SLAMF7 NHERF2 SH3TC1 MGLL CDT1 LAMA4 NR2F2 ECEL1 SDC2 OLFML3 CD300A PPFIBP1 ADA2 KIF2C SERPINB9 PLXNA4 EPHA3 CYGB OR51E1 MTSS1 FMN1 NPC2 CCDC80 DENND3 ANTXR1 UCP2 FLRT2 NME1 TYROBP PDGFB EPS8 CCND1 TSPAN4 SLC22A3 BIRC3 PDGFRB SAT1 CD84 ZFP36L1 BOK MS4A4A CD79B IGFBP6 S1PR3 RHOB NPC1 IQGAP2 SERPINF1 SLC7A2 ADAMTS4 FCMR ARHGDIB TUBB LTBP1 TSPO CXCL2 ALDH1A1 CKAP4 EMP3 ADAM8 PTP4A3 MNDA FGR SHCBP1 DOCK1 EDNRB MS4A6A TCN2 CAVIN1 POSTN PDGFA CRISPLD2 ALPK2 EAF2 GM2A NUSAP1 ALPK3 LPAR1 TNFSF9 PHLDB1 NDRG2 CNN1 SGPP2 ZBTB32 VWA1 SOD3 ADRA1A CERCAM APOBR HAPLN3 PDE3B MCTP1 LGALS3BP ANKRD18A NAV1 EPHA2 SLIT3 HMMR KIF14 PDLIM3 KCNMB1 KLRK1 HPSE CEP55 DHCR7 BCL3 TUSC3 ST8SIA1 GBP4 F3 MGP KCNN3 S100A9 LDB2 FTH1 LPCAT2 FAM43A APLNR MFAP4 PRELP TNFRSF9 C1QC CAVIN3 ANKRD29 LSP1 C5AR1 KIAA1217 RAI14 PECAM1 UNC5B VCAM1 UBE2C CLIC4 SIGLEC14 ART4 MPEG1 SOX18 IGFL2 CRIM1 NOTCH3 NCOA7 MCAM TINAGL1 RRM2 ITM2C IRX3 HCK MEIS1 PLEK OSMR PLCB2 SIT1 MYLK TCF4 PLXNC1 SPON2 ENPEP COL3A1 AEBP1 TROAP CD163 ATOX1 NDFIP2 VWF EGR1 IGSF6 COL6A1 CD44 SLC1A3 MRC2 TNS2 PIK3AP1 GRINA RGS16 HSPA6 COL18A1 LMOD1 ANO1 ABI3 IGFBP4 CXCL16

Column: 41467_2024_52826_MOESM4_ESM.xlsx-S3-Unnamed_91
Genes (970): S100A16 HPSE SNCG ODC1 IFIH1 PDLIM1 COL7A1 A4GALT GZMK DTX4 RELN CDH1 CD63 AOAH KALRN CSF1R DCHS1 BTG1 EXOC3L4 FCAR PRXL2A VWA1 HIC1 NR2F2 TFF3 SELENOP LOXL2 CFH CTSS ALDH2 SHANK3 RGS1 MRC2 SPAG5 RASSF2 KBTBD11 C5AR1 DLL1 HMGB2 MARCKS EHD4 UBE2C GLRX TMEM63C HTRA4 RHOJ S1PR1 HSPA1B ACE GZMH FLT1 SEMA5A THBS1 TNFRSF11A EIF4E3 MYCT1 TNFSF10 LGALS9 NR5A2 FPR1 ZBTB32 MS4A1 CFD MYADM CRTAC1 TUBA1C HK3 SEPTIN5 ALPK3 IRF4 C1orf21 BMPER SLCO2B1 CEBPD NFKBIZ PHLDA1 COLEC12 THBS2 LDB2 TUSC3 NLGN2 H1-2 TMEM100 DEPP1 AXL CD38 HOXD8 DOCK4 MS4A6A MICALL2 RNASE6 THBD LOX CD79A ADIRF ALOX5 P2RY13 NUSAP1 DHCR7 ADAM28 AKAP12 NUF2 CEMIP2 CDC20 MS4A7 MAFB IL1R1 METRNL TRPM4 PLAAT4 LIMS2 CX3CL1 KIAA1217 MT2A TLR4 ACHE FLT4 AFDN BRI3 PPFIBP1 CEACAM1 VCAN CYP27A1 GNAQ PGAM1 CP APOE SELENOM TPM1 SERPINE1 PLXDC1 MAF PTPRF C2CD4B UPP1 TAGAP EPHB4 FARP1 IGFL2 LGALS3 ITGB2 HS3ST3B1 NIBAN3 KLHDC7B PLCB2 SIGLEC10 BANK1 FZD1 RAPGEF3 IGF1 DAPP1 MID2 GPAT3 PLSCR4 EOMES ROBO1 CEMIP ACVRL1 CD7 CRIP2 RAPGEF5 IL17RB FAM20C PODN SVIL GATA6 HSPG2 LUM NNMT GSTP1 CLEC4M PKIG CTSH NOP16 DOCK9 CXCL2 ACKR4 CD109 CD44 LAMC1 PDK4 BATF3 RNF144B GPX3 PLEKHG1 GPER1 COL6A2 ISLR SLC38A6 SPP1 SECTM1 TEK ATOX1 SEMA7A IFI27 MYL6B IFIT2 DLGAP5 CTNND1 ALDH1A3 KLRD1 WHRN CD36 EFNA1 CLDN7 ITGA6 IL7R RAMP2 FASN EPB41L4A CFB PARVG ARHGAP9 SLAMF8 HVCN1 CD24 CD80 EFEMP1 CD55 PTPRS NUAK1 EGR1 ANKRD18A RHOB IGSF6 FBLN1 PLXNB2 CYTIP ZNF521 HYAL2 HSPA2 BMPR2 GPNMB ACKR3 FGR EFNB2 PDGFA MMRN2 HSPA6 EPB41L2 TTYH3 UGCG TBC1D8 RGS16 RGCC APOL3 LRATD1 ITGA1 SNX22 LGALS3BP TROAP LIFR P2RX7 HCK DNM1 TSPEAR FZD4 RASIP1 ITGAV PTAFR PLXDC2 ISG15 COL1A2 VWF CERCAM CIMAP1B ACKR2 TM4SF1 GNG12 CADPS2 TXNIP KLF4 GUCY1B1 EDNRB FOSL2 CRTAM PRUNE2 C1QTNF1 TSHZ2 COL4A2 CFI RAB13 H1-4 CCL8 TJP1 MCF2L ADAMDEC1 HSP90AA1 GTSE1 CR1L TINAGL1 KMO LAG3 TNS1 MMRN1 EPHA2 LILRB5 CCDC3 NAMPT DAB2 CXCL12 HSD17B4 TPM2 NDRG2 SIGLEC9 CDCA8 SPRED1 UACA CSF2RB SCARF1 GZMA ST6GAL1 CCL3 GRN ADAMTS9 VWA5A LAMB1 VEGFA LAMA5 OLFML2A FBXO32 EGFR NCF2 WARS1 DOCK5 OSMR PCSK5 GRB10 PHLDB2 GSN EHD2 FMOD CCDC50 CAV1 ADAM33 POU2AF3 CDK1 CLEC4G FCRL2 CD300LF CD5L ARAP3 IGFBP7 RIPOR1 SOX7 CSF2RA IL17REL SHE GPR171 CTSC ROBO4 CCR5 MX2 COXFA4L3 ZBTB46 BCAM NBL1 STC2 RUNX2 RALGPS2 ADGRL4 AMOTL2 CENPE PLA2G4C COL5A1 CD19 OAF SNED1 S100A6 HRH2 CD248 TCF4 CLCN4 NDC80 DUSP4 MXRA8 IL33 SLC39A8 STAB1 IGFBP6 SELPLG ASPH LHFPL6 TCIM PLXND1 MARCO CCR7 HAVCR2 LAMP3 SNCAIP FLNC HECW2 LSP1 SCPEP1 HJURP FCMR FKBP10 ADM ZC3H12D ECSCR PPT1 PCOLCE ANXA2 DYSF CSRP1 PLXNC1 CCNB1 TSC22D3 LTBR NRP1 PLEKHG5 TAGLN TDRP CHST15 PDGFB GIMAP7 ABCA6 PLAC8 DMXL2 S100A4 GP1BB FAM237B EPHX1 TOP2A SPON2 SCARA3 CPM MMP13 DPYD CAVIN2 SEMA6B C1S VAT1 EXT1 PREX2 PIK3AP1 ERC2 RNF152 CYBA ITGA9 SMARCD3 NPM3 ACTA2 GPR183 RIPOR3 H1-3 SFRP1 SLCO2A1 EGFL7 GNG11 LBH TNFSF9 MDFIC CALD1 MRC1 KLF2 SPHK1 CHRNA7 TLR2 CCNA2 CSF3R ATP2A3 TGFBR2 ACTN1 C1orf115 NECTIN2 MKI67 HMMR TPX2 NME1 RCAN1 TM4SF18 DCN NKD2 GRINA DST LMO2 NFIX NPL COCH DKK3 PODXL GADD45B CDH13 FGL2 ADA2 CCN1 LYVE1 UHRF1 ARFGEF3 MOCS1 TSPAN10 MAP1LC3A CCL20 SLC7A5 TXNDC5 C6orf141 SOX18 APOD CCND2 NINL HAPLN3 PIM2 MYBL2 TANC1 LILRB4 RNF112 PLIN5 COL3A1 FILIP1 RBPMS C3 MUC3A CDH11 GIMAP8 ELF3 TFPI OLFM1 TACR1 EAF2 TIE1 GIMAP4 GM2A PGM2L1 FN1 TNS2 CYFIP1 AURKB IL3RA BMP2K NRP2 TGFBI PTGS2 TAMALIN CLNK DSE ELN TMTC1 CR1 GJA1 RBMS3 SCO2 SERPINB9 CD274 CST3 NR2F1 DIPK2B COL1A1 FAM43A MYLK CD4 GPR132 PRCP SOX4 GBP5 MATN2 TNXB THEMIS2 PLA1A SIT1 TNC ADGRF5 KIAA1755 ERG FXYD6 ADTRP RRM2 PIM1 CCL14 KIF23 RENBP CTSK CTLA4 DAPK1 RBP5 CD209 PAX5 CD22 ASF1B PMP22 SULF2 PEAR1 WDFY4 ITGA5 ENG PDGFRA IFI44 CAV2 FSCN1 MPEG1 FLRT2 C3AR1 TSPAN11 HOXA5 AHR ST8SIA1 NOVA2 OLFML3 MGAT1 TMEM74B TUBA1B KYNU ATP6V1C2 PLK2 NT5E AFAP1L1 TIMD4 PGF BACE2 PLEK EFCC1 NCEH1 BLK SLAMF6 COL5A3 DOCK6 LAMB2 DUSP6 PSTPIP2 LAMA4 THSD7A PPM1J TMEM255B CLEC1A CD9 SH3PXD2A UBD PCSK6 GIMAP5 IFITM3 DHCR24 VIM TSPAN7 ACKR1 ANXA1 ADGRB1 NEK6 ALOX5AP PLK1 LRRC10B CD96 CALCRL MFGE8 SH3BGRL2 PGD PRC1 WWTR1 DENND3 SLC40A1 DUSP1 SIRPA TSPAN4 FCRL1 CRIM1 PARVA GNG4 CDCA3 NAGK SFRP4 PIK3C2B CCL5 MID1 DDX21 TGM2 GLIS3 EGLN3 H1-5 FPR2 EGR2 C1R GBP1 JCHAIN CD40 TMEM176B PLPP1 IGFBP4 CNN3 ZBTB16 NTS KLHL6 HSPA12B HHEX SLC1A3 FOSB TCF7 GPRC5B PDGFC GNA14 PTPN12 SEMA3A GNLY TENT5C TNFRSF9 ACSL1 COL8A2 STAB2 FSTL3 RAPGEF4 JUP ADAMTS2 LOXL1 ARHGAP29 RCN3 NFIB FAT4 GAS6 GAD1 BCL11A SNTB1 ALS2CL ARRDC4 MET KLRK1 COL6A1 TYROBP H4C3 PMAIP1 ZEB2 FCGR3A CCR6 AIM2 PLXNA2 SOCS3 LRRC25 MYL9 COL15A1 NAV1 SHC1 ANPEP JUN IL10RA MEOX2 STS EPAS1 IL18BP ANO9 MYO1G LTA4H CCL18 PLCB4 PLXNA4 HOXD4 DOCK1 TYMP ADAMTS4 E2F1 IL1R2 SEL1L3 CCL4L2 AGAP1 DUSP5 PDGFRB SPRY1 KIF11 EDN1 ERRFI1 NHERF2 FBN1 MYO1B JAG1 IL6 FERMT2 AEBP1 LYN H2BC9 MADD IFIT1 SLAMF7 LRRC55 FADS2 FBLIM1 CD8A RXRA PDE2A SAMSN1 LPAR1 RARRES2 EMID1 CCL2 MFSD1 BCL2A1 PRKG1 WNT10A MYZAP ART4 ADCY4 COL4A1 GAA BMP6 CCR1 LTF SYNPO SEC31B KANK3 ICOS CCNB2 HSPA12A CHI3L2 GATA2 APP VAMP8 ARRB1 FNDC3B CLU INCENP JCAD SLC11A1 SERPINB6 RNF19B SOD2 PLAT TSPAN15 CSF1 MEGF6 SCD NR4A2 GJA4 TMEM140 IL2RB PALM TLR10 PGM5 BUB1 PCDH17 H4C11 GNS MAP1B LAT2 NUPR1 DSP NR4A1 INSIG1 CCL21 NOTCH3 RAMP3 ADGRA2 RAC3 KDR TSPO FGD2 PDLIM3 CXCL5 SPARC ENTPD1 SQSTM1 DUSP2 TNFRSF12A ACP5 HSPB8 CDC42EP2 SH3TC1 DLL4 CLDN5 GNG2 HOXB8 ARHGDIB CCND1 LHFPL2 MCOLN2 PRF1 PROX1 CETP KIT CIITA SCARB2 PCDH12 LGALS1 POU2AF1 GIMAP6 NDRG4 CADM1 LGMN EGR3 LHX2 PDK1 PAPLN RILPL2 CD5 CRIP1 ACP2 NRN1 SERPINF1 MUC1 LRRK2 CREG1 CXCL3 MATK ARHGEF15 CCDC80 RET TUBB CD84 BCL6 ZFP36 S100A10 MGP SERPING1 CD3E BATF2 BCAR1 CDH5 STOM FRMD6 DENND2B SLA2 NCOA7 TK1 FHL2 FBP1 CD93 ZFP36L1 COL16A1 LAIR1 KCTD12 LTBP2 MCTP1 COL6A3 TBX1 CYP26A1 ARHGAP23 HES4 FMN1 FCRL5 FILIP1L CEP55 UNC5B BMP2 PLAU CCL4 TIMP3 SIGLEC14 CXCL11 BARX1 ADAP2 TSPAN13 CENPF PDE3B SVEP1 LMNA PTPRB TRPM2 RAI14 PLEKHG3 HSPD1 KIF14 FAT1 PECAM1 BEX3 MSC SHTN1 CCSER1 TUBB6 KLF6 CCL19 FGD5 KCNMA1 MAL COL18A1 FOS CAPG KIF2C HSPE1 RASD1 CXCL1 RGL1 EXOC3L1 LAP3 QKI EMP3 LRP1

Column: 41467_2024_52826_MOESM4_ESM.xlsx-S3-Unnamed_98
Genes (775): DNASE1L3 AURKB MMP13 ALDH2 PROX1 NMUR1 TNFSF9 H2AC8 CD14 H1-0 TXNIP PTPRG HTRA1 TCF7 SLC26A11 CEBPD ACTN1 AHR CD248 ME1 TSPO CD79B CEMIP NDC80 CCL21 PLXDC1 BATF3 CLEC14A CD5 CCNA2 JSRP1 PHLDB2 NFAM1 MS4A7 CXCL10 LAG3 MUC1 SPRY1 IL1R1 FMN1 COL4A1 ZBTB16 CSF1 IGFBP7 JCAD PDGFC GPNMB ACKR3 PDPN CDCA3 EMILIN2 RBPMS SMPD3 EPB41L4A ADCY4 WNT10A CSF2RB SPAG5 ALOX5AP PLOD3 CD109 DUSP1 MAF ELN CEP55 CIMAP1B FLNB HSP90AA1 CTSL SLC15A3 PDE3B RRM2 SDC4 RASGRP2 TGFB1I1 PALM2AKAP2 IER5L COL1A1 SSR4 TSPAN4 LMOD1 FAM237B TOP2A FADS2 CDK1 TTYH3 KCNJ2 NAMPT ANKH PAPLN COL5A1 GZMA FBN1 RRBP1 COL5A2 PLAU KIF14 CD274 NLGN2 DPYSL3 NFATC1 KCNE4 MAL SPI1 CD7 TK1 GBP2 ZFP36 GIMAP8 LRP1 C11orf96 SLC46A1 PIK3AP1 TIMP3 GBP1 SAT1 IGFBP4 LRRK2 NABP1 KCNN3 C1orf162 ELL2 TC2N TLR6 LAMB1 FASN SECTM1 HAPLN3 BMP1 PDCD1LG2 PEAR1 DNASE2 SLC15A2 HCK CCL19 TUBB COL4A4 THBS2 FCER1G F3 RBP5 GADD45B MNDA ITGA9 SAMHD1 PMP22 PGAM1 ASF1B DLGAP5 NUAK1 AOAH NNMT EEF1A2 ARHGAP23 MSR1 THBS1 ADAMTS1 SULF2 CITED2 LYZ PNOC RIPOR1 CDH5 ADAM33 NINJ1 ISLR ABCC5 FOSB PDK1 FZD1 DHCR7 CLDN5 MARCO FPR1 BCL6 LIMA1 HVCN1 ZFP36L1 ZBTB46 CSF3R TNFRSF9 NR5A2 GNLY SIGLEC10 COLEC12 TNFRSF6B SNX10 SEL1L3 EPHA2 PLA1A NDFIP2 RILPL2 TPM2 NBL1 DOCK1 ENAH LPCAT2 DAB2 A2M SNAI2 TMEM63C FGD2 ALOX5 ZEB2 FOSL2 HIC1 LTB MRC2 CLEC4M PPFIBP1 CEBPB SPARCL1 SLC31A2 TNFRSF4 SFRP4 CCND2 C2 CORO1C NFIB CEMIP2 HJURP LTBP1 HPSE C1QTNF1 SH3PXD2B GSTP1 ITM2C CCNB2 DNM1 EXT1 ZBTB32 TIMD4 NPDC1 NUSAP1 ADAM15 ID2 SIGLEC1 MEIS1 NR2F1 INCENP GAS1 ADAMTS2 CLU OSMR UACA DAPK1 LIMS2 COL6A3 PPM1J MTSS1 ASAH1 CCN1 LTA4H AGAP1 CCR1 HERPUD1 ACKR1 PIM2 CD22 TGFBI MERTK NUF2 UHRF1 CR1 PCOLCE IGFL2 ICAM1 CYBA SMAD6 PTPRF CADPS2 LOXL2 IGFBP5 CISH COL24A1 ITGAX PTPN12 RNF130 CRTAM CALHM6 SHISA2 FGR VWF DST PODN THBS4 VEGFC FGL2 EPHB4 CCL4 FMNL2 FCGR3A DERL3 HRH2 E2F1 TMEM176B THBD MKI67 CTLA4 SYK SMAD3 CTNND1 CAVIN1 SLC7A7 TGM2 ECSCR PRRX1 BUB1 GJA1 KLF4 NEURL2 SOCS3 PLK1 NFKBID ITGA5 GLI3 SNED1 ALDH1A1 KLRK1 GSAP PLOD2 RASSF2 COL27A1 CCDC80 CLMP MXD3 NME1 ENO1 TXNDC5 NDRG2 VCAM1 ABCG1 HSPA1A AIF1 SPARC EHD4 STS TMEM100 ABCA6 TAMALIN COL14A1 TANC1 CTSC RAP2B GOLM1 NFKBIA CD34 DPYD MRC1 KIAA1755 NR4A1 LOX DHRS9 RIN2 ATP6V1C2 PSTPIP2 H1-4 ARHGEF10L TCIRG1 PLSCR4 ID3 CEBPA PLVAP LRRC10B MCOLN1 CIITA LGALS9 TUBA1B EPAS1 EGFL7 TYMP ESAM TINAGL1 STRIP2 SCARF1 VASH1 MAP1LC3A DLL1 CRIP2 CLEC12A COL5A3 CCL17 F13A1 MEOX1 METRNL VWA1 PGM2L1 LITAF DAAM2 HECW2 CPM KLHL6 LHFPL6 TENT5C DCHS1 TNS3 TSC22D3 HES4 IRF8 PLPP1 NIBAN2 CXCR6 RENBP PTP4A3 PDGFRB MGP DOCK9 PAX5 CLIC4 TNFSF14 OLFML3 EPHX1 PIK3C2B CNOT12 GSN GIMAP5 RAC3 KCNMA1 HHEX DOCK4 PRF1 TNF RCN3 TFEC FCGR2A GBP4 VAT1 ENPP2 ADAMTS9 LHFPL2 COL16A1 PECAM1 VAMP5 NRN1 EOMES CENPF ARHGAP9 FPR3 CSRP1 CRTAC1 TLR4 IL10 SPHK1 HOXD4 FRMD4A FAT1 NRP2 ALPK2 FARP1 IL23A CTSK DUSP4 TNFRSF18 FPR2 NFKBIZ ITGB5 MMRN1 LAP3 BACE2 P2RX7 CCNB1 PLD3 MARCHF1 RXRA GRAMD1B LHX2 TNFRSF25 CRIP1 IFIT3 PRSS23 COL3A1 RALGPS2 GAS6 POU2AF1 C3 LAT2 CSF2RA TLR2 BTG2 CP MZB1 CDT1 CYP7B1 IER3 IL4I1 DHRS3 TNFSF13 CNN3 SEC31B CCR2 GIMAP7 ITGAV PTGIR KIT PEG10 PTPRB CRIM1 NIBAN3 S1PR3 FLT1 CSF1R BHLHE41 SCO2 SLCO2A1 SERPINH1 H1-3 GASK1B HTRA4 DOK2 SPRY4 SOX18 SHTN1 ANKRD18A EBI3 HSPA1B PARM1 BASP1 CD300LF ADA2 MS4A4A NOTCH3 CD3E LOXL1 WNT5B ABCC3 VCAN TNFAIP3 CBFA2T3 STOM GIMAP4 CCL8 GLUL BCL2A1 BANK1 LIFR TNXB KLHL14 FXYD6 EIF4E3 IRAG1 COL12A1 PLCB2 MYL6B RGS1 P2RY6 IL10RA JCHAIN ABI3 KIAA1217 TRPM4 NID1 KIF23 CTHRC1 SLCO2B1 AXL STAB1 ABCA1 TFPI KIF2C RNF144B EMP1 NOP16 SLAMF6 JAG1 ANXA1 CPE CTSA RAB13 CLEC7A COL18A1 MAP4K4 NR1H3 FAM20A SPRED1 RNF144A GNG2 CD19 PXDN ITGB2 SLC17A9 PIK3R3 GLRX LIPA MICALL2 CD38 CD93 ISG15 CCL14 GPR183 JUP CTSB NID2 SHCBP1 RASD1 IL33 LAMB2 IL32 IL17REL MMP19 CFH IGF1 MFSD1 TBC1D8 SLC38A6 MX2 SELL CFD SIGLEC14 CHST15 ST8SIA1 TMT1A IL2RA SOX4 CYP26A1 DUSP2 SRC AMPD1 PELO PLEKHG1 HAVCR2 CCND1 EAF2 ST3GAL5 ITGA7 CPNE5 RGL1 TMEM255B SDC1 FCRL5 SORBS3 CRISPLD2 APP PGD FAM43A LAMP5 AGRN TIMP1 EGR2 C5AR1 FNDC3B ARRB1 CD44 PPT1 MCAM VSIG4 DSE ADGRL2 ANKRD22 UPP1 PDLIM7 FLRT2 VCL TNFAIP2 S100A13 CPVL PLXNA1 ATP6V1B2 APOBR COL6A1 ACE SLAMF7 HYAL2 HSPD1 IBSP JAML MPEG1 SCIMP CDCA8 TAGAP CD4 ITM2B ST6GAL1 PHGDH ACSL1 ITGA6 GZMK LILRB4 LAIR1 AEBP1 LDLR KANK3 CTSW INHBA SLC43A2 DMXL2 BARX1 CYBRD1 BLK CXCL16 CMKLR1 LILRB2 FAM20C RASSF4 HSPE1 CD80 MXRA8 SNTB1 CDC42EP1 TPM1 IL1R2 IL2RB BMP6 PKIG FSTL1 COL6A2 COCH CD9 SLC12A7 CDH1 ROBO1 LTBR CKAP4 IRF4 CST7 ID4 SYNE1 UBE2C EMP3 LYN OBSCN MAPK11 PLEKHG3 DDIT4 HMGB2 XBP1 EPB41L2 PHLDA1 LAMA4 MT2A FILIP1L PLXND1 ALOX15B IL18BP GNS GPR171 ZNF521 ADAMTS13 MAST4 SEMA7A SLC22A3 TROAP PHLDB1 ITGA1 FN1 SMARCD3 LGMN C1S STING1 GCA RBMS3 TNFRSF12A CCL4L2 RNASE1 NECTIN2 RUFY4 SDC3 CDC20 SLC39A8 GTSE1 SAMD3 SLC11A1 CHI3L2 RUNX2 CD40 CERCAM GEM FCGRT MMP14 ANXA6 CDH11 DCN TMEM204 CCL5 MATK CAVIN3
